Paper: PMC9817389
Source: Rummagene, which extracts columns of genes from supplementary tables. Genes are given as human symbols even where the study used another organism, and not in the table's order.

Column: 12902_2022_1253_MOESM1_ESM.docx-0-Gene_name_and_pathway
Caption: part of a previous study (Case 3, [20] or an ongoing collaborative project (Case **1**)  Additional file 1: Table S1. List of genes included in the customised panel for Next Generation Sequencing
Genes (33): APC ATM ATRX BRCA2 CDK4 CDKN2A CTNNB1 DAXX EGFR FGFR3 FGFR4 GNA11 GNAS IL7R KDM6A KDR KMT2D MDM2 MEN1 MLH1 MSH2 NF1 NOTCH1 PRKACA PRKAR1A PTCH1 RB1 SETD2 SMARCB1 TERT TNFRSF14 TP53 ZNRF3
